Paper: PMC7054214
Gene lists read by software from the paper's tables and supplementary files (Rummagene). Names were converted to human gene symbols, whatever the organism studied; row order is not kept.

Column: 41586_2020_1965_MOESM4_ESM.xlsx-Table_4_Protein-coding_point_mu-gene
Caption: of patients across PCAWG with mutations at a particular genomic hotspot (chromosome:position). The top 2**5**  This file contains Supplementary Tables 1-20
Genes (281): ACTA1, ACTB, ACTC1, ACTG1, ACVR1B, ACVR2A, AGTR2, AJUBA, AKT1, ALB, APC, APOB, ARHGAP35, ARID1A, ARID2, ASXL2, ATAD2B, ATM, ATP6AP1, ATRX, AXIN1, B2M, BAD, BAP1, BAX, BCL2, BCL9, BCOR, BORCS8-MEF2B, BRAF, BRD7, BRPF1, BTG1, BTG2, BTK, CA14, CAMK1, CARD11, CASP8, CBFB, CBLB, CCND3, CD58, CD83, CDC50A, CDH1, CDK12, CDKN1A, CDKN1B, CDKN2A, CHD4, CHGB, CHRNB2, CHRNB3, CIC, CREBBP, CRIP3, CTCF, CTDNEP1, CTNNB1, CUL3, DAXX, DDRGK1, DDX3X, DNMT3A, DTX1, DUSP2, DYNC1I1, DYRK1A, EBF1, EEF1A1, EEF1A2, EFTUD2, EGFR, ELF3, EPHA2, ERBB2, ERCC2, ERRFI1, ETV3, EZH2, FAM193B, FAS, FAT1, FBXO11, FBXW7, FGFR1, FGFR3, FMR1, FOXA1, FOXA2, FOXO1, FUBP1, G6PC1, GALNS, GATA3, GNA13, GNAI2, GNAS, GPS2, GRB2, GRIK1, GSE1, H1-2, H1-3, H1-4, H1-5, H2AC11, H2AC17, H2AC6, H2BC12, H2BC17, H2BC21, H2BC5, H3-3A, H3-3B, H3C11, H3C13, H4C16, H4C4, HLA-A, HLA-B, HMCN1, HNF4A, HRAS, HYPK, ID3, IDH1, IDH2, IGLL5, IL4R, IRF1, IRF2, IRF4, ITPKB, IVL, KANSL1, KAT8, KBTBD4, KDM4C, KDM5C, KDM6A, KEAP1, KIT, KLF17, KLHDC2, KLHL14, KLHL21, KLHL6, KMO, KMT2B, KMT2C, KMT2D, KRAS, KRTAP5-11, LATS1, LDB1, LSAMP, LTB, MAP2K4, MAP2K7, MAP3K1, MCL1, MEF2B, MEN1, MET, MTOR, MUC6, MYC, MYD88, MYRFL, NCOR1, NF1, NF2, NFE2L2, NFKBIA, NFKBIE, NKAPD1, NOL9, NOTCH1, NOTCH2, NRAS, NXF1, OGDHL, OR2G6, OR7A10, OSBPL10, P2RY8, PA2G4, PATJ, PAX5, PBRM1, PCBP1, PDK3, PDYN, PHF6, PI15, PIGR, PIK3CA, PIK3R1, PIM1, PITX2, PLK1, PPP2R1A, PRAG1, PRB3, PRKAR1A, PRKCD, PROKR2, PTCH1, PTEN, PTPN11, RAB11B, RAC1, RAC2, RASA1, RB1, RBM10, RELA, RFTN1, RHOA, RIPK4, RNF43, RPL10, RPL22, RPL5, RPS6KA3, RRAGC, SETD2, SETDB1, SF3B1, SGK1, SH2B3, SIAH2, SLC30A1, SLC46A3, SMAD2, SMAD3, SMAD4, SMARCA4, SMARCB1, SMO, SOCS1, SOX9, SPOP, SREK1IP1, SRSF2, SRSF7, STAG2, STAT3, STAT6, STK11, TBL1XR1, TBR1, TBX3, TCF4, TCF7L2, TET2, TFAP4, TGFBR2, TM9SF3, TMEM134, TMSB4X, TNFRSF14, TP53, TSC1, U2AF1, UGT2B7, USP9X, VAV3, VHL, VMP1, WASL, WNT2B, XPO1, ZBTB7A, ZBTB7B, ZFP36L1, ZFP36L2, ZNF292, ZNF624

Column: 41586_2020_1965_MOESM4_ESM.xlsx-Table_5_Non-coding_point_mut_dr-gene
Caption: of patients across PCAWG with mutations at a particular genomic hotspot (chromosome:position). The top 2**5**  This file contains Supplementary Tables 1-20
Genes (388): A4GNT, ABCC3, ACSS2, ACTG1, ADGRG6, AIMP2, AKR1B10, ALB, ALDH1B1, ALG10, ALG12, ALKBH4, ALOXE3, ALYREF, AMACR, AMD1, AMIGO3, ANKMY2, ARFGAP1, ARHGEF18, ARID5B, ARPC5L, ASPSCR1, ASXL2, ATF7IP2, ATP5MK, ATP6V0D1, B2M, BABAM2, BAG3, BCL11A, BCL2, BCL6, BCL7A, BIRC3, BPIFB2, BRINP3, BTG1, C15orf62, C17orf100, C18orf63, C1QTNF4, CACNB1, CALCOCO1, CAMTA1, CANX, CAPZA2, CCDC106, CCDC25, CCDC51, CCDC61, CCL20, CD2BP2, CDA, CDC20, CDC37, CDK2AP2, CEBPZ, CENPH, CEP20, CEP68, CHAF1B, CHCHD2, CHMP4B, CHST13, CIITA, CISD3, CLIC1, CLIC5, CNTN3, COMMD4, COPB1, COQ10B, CPNE8, CRELD2, CSNK1E, CSNK2A1, CYP24A1, CYP27A1, DACT3, DAGLB, DCAF7, DDIT3, DEPDC4, DERL1, DHX16, DIAPH3, DIDO1, DKK1, DMD, DNMT1, DPH3, DPM2, DRAM1, DTHD1, DTL, DTX1, DUSP12, DYNLL1, ECI2, EEF2, EIF1, EIF3G, EIF3H, EIF5A2, EMG1, EN1, ENPP2, ERC2, ERGIC3, ERN1, ERP44, ETF1, EXOC4, EXOC7, EXOC8, FAM110B, FAM20B, FBXL18, FBXL7, FEM1A, FGF4, FOXA1, FRG1, FTH1, FUBP3, GALNTL5, GBF1, GDAP1, GDF5, GDI2, GMCL1, GMFB, GOLGA2, GOLGA5, GON7, GPI, GZMK, H2AC17, H2AC6, H2AC8, H2BC11, H2BC17, H2BC3, H2BC5, H3-5, H4C16, HDAC1, HEMK2, HES1, HIBADH, HINFP, HJURP, HNRNPA2B1, HOXA13, HOXB5, HSBP1, HYAL4, HYCC1, ICAM1, ID2, IDH3B, IER2, IER3, IFI35, IFI44L, IGLL5, IL17RC, IL1R1, ING3, ING4, INTS4, IQGAP1, IRF1, IRF6, IRF9, ISY1, JRKL, KATNB1, KCNC3, KDM5A, KDM5D, KHDC4, KLF12, KNL1, KRT5, KRT6C, LAMB1, LCK, LEPROTL1, LONP1, LPP, LRWD1, MACF1, MAP1S, MAP2, MBNL2, MDH1, MDM2, MED31, METTL1, MGAT2, MLXIPL, MMP1, MORC1, MOS, MRPS31, MTF1, MTG2, MTRF1, MYBL1, MYC, MYH1, MYL7, MYO1A, NAT8, NCAPD3, NDUFAF8, NDUFB9, NFKBIZ, NKX2-3, NOC2L, NOC4L, NOL7, NOP53, NUCKS1, OR5H15, OS9, OSBPL10, OSBPL8, OTOGL, PARK7, PAX5, PAX8, PCF11, PCM1, PCSK1, PDCD11, PELI3, PES1, PIK3CA, PLEKHS1, PLXDC1, PMM1, POFUT2, POLDIP3, POLR2D, POLR3E, PPP1R10, PPP6R1, PRDM13, PRDX2, PRELID3B, PREPL, PRIM2, PSMC3, PSMC6, PSMD11, PTDSS1, PTGIR, PTPN1, PTPRB, PTPRC, RAB5IF, RABEPK, RAD9A, RAPSN, RFTN1, RHOH, RNF113A, RNF121, RNF185, RNF34, RNGTT, RPE, RPIA, RPL13A, RPL18A, RPL29, RPL34, RPL8, RPS14, RPS18, RPS20, RPS27, RRP7A, RTL10, RUVBL2, SAP30, SASS6, SCYL2, SDCCAG8, SDF4, SEL1L3, SENP1, SERPINA9, SERTAD1, SESN2, SFTPB, SGK1, SH3BGRL3, SLC12A5, SLC1A5, SLC30A6, SLIT2, SMIM20, SMUG1, SNRNP200, SNX17, SOCS1, SP2, SPACA4, SPESP1, SRGAP1, SRRM1, SRSF9, ST6GAL1, STRADA, STYXL1, SYF2, SYNE3, TAF1C, TAS2R9, TATDN1, TAX1BP1, TBC1D12, TBC1D22A, TBC1D31, TEDC2, TERT, TEX29, TIMM8B, TMEM102, TMEM107, TMEM151B, TMEM203, TMEM208, TMEM258, TMSB4X, TNFRSF11B, TOB1, TOLLIP, TOMM40, TOPORS, TOR1AIP2, TOR1B, TPD52L2, TPRG1L, TRAIP, TRAPPC13, TRAT1, TRIP12, TRMT10C, TRMT13, TSR1, TTC13, TTC4, TYW1, TYW1B, UBALD1, UBE2U, UBXN8, UQCC4, URB1, UTP11, VIPAS39, VMP1, VPS52, VSTM2L, WASF1, WDR5B, WDR74, XBP1, YAE1, YJU2, YPEL2, YWHAZ, ZBTB12, ZFP14, ZFPL1, ZNF324, ZNF436, ZNF503, ZNF575, ZNF595, ZNF77, ZPLD1, ZSWIM6

Column: 41586_2020_1965_MOESM4_ESM.xlsx-Table_7_List_of_cancer_genes-603_genes_from_a_curated_version_of_the_Cancer_Gene_Census_v80
Caption: of patients across PCAWG with mutations at a particular genomic hotspot (chromosome:position). The top 2**5**  This file contains Supplementary Tables 1-20
Genes (602): ABI1, ABL1, ABL2, ACKR3, ACSL3, ACSL6, ACVR1, ACVR2A, AFDN, AFF1, AFF3, AFF4, AKAP9, AKT1, AKT2, ALDH2, ALK, AMER1, APC, APOBEC3B, AR, ARHGAP26, ARHGEF12, ARID1A, ARID1B, ARID2, ARNT, ASPSCR1, ASXL1, ATF1, ATIC, ATM, ATP1A1, ATP2B3, ATR, ATRX, AXIN1, AXIN2, B2M, BAP1, BCL10, BCL11A, BCL11B, BCL2, BCL3, BCL6, BCL7A, BCL9, BCL9L, BCOR, BCORL1, BCR, BIRC3, BLM, BMPR1A, BRAF, BRCA1, BRCA2, BRD3, BRD4, BRIP1, BTG1, BTK, BUB1B, CACNA1D, CALR, CAMTA1, CANT1, CARD11, CARS1, CASP8, CBFA2T3, CBFB, CBL, CBLB, CBLC, CCDC6, CCNB1IP1, CCND1, CCND2, CCND3, CCNE1, CD274, CD74, CD79A, CD79B, CDC73, CDH1, CDH11, CDK12, CDK4, CDK6, CDKN1B, CDKN2A, CDKN2C, CDX2, CEBPA, CEP43, CEP89, CHCHD7, CHD4, CHEK2, CHIC2, CIC, CIITA, CLIP1, CLP1, CLTC, CLTCL1, CNBP, CNOT3, CNTRL, COL1A1, COL2A1, COX6C, CREB1, CREB3L1, CREB3L2, CREBBP, CRLF2, CRTC1, CRTC3, CSF3R, CTCF, CTNNB1, CUX1, CXCR4, CYLD, DAXX, DCTN1, DDB2, DDIT3, DDR2, DDX10, DDX3X, DDX5, DDX6, DEK, DICER1, DNAJB1, DNM2, DNMT3A, DROSHA, EBF1, ECT2L, EGFR, EIF3E, EIF4A2, ELF4, ELK4, ELL, ELN, EML4, EP300, EPAS1, EPS15, ERBB2, ERBB3, ERBB4, ERC1, ERCC2, ERCC3, ERCC4, ERCC5, ERG, ESR1, ETNK1, ETV1, ETV4, ETV5, ETV6, EWSR1, EXT1, EXT2, EZH2, EZR, FAM131B, FANCA, FANCC, FANCD2, FANCE, FANCF, FANCG, FAS, FAT1, FAT4, FBXO11, FBXW7, FCGR2B, FCRL4, FES, FEV, FGFR1, FGFR2, FGFR3, FGFR4, FH, FHIT, FIP1L1, FLCN, FLI1, FLT3, FLT4, FNBP1, FOXA1, FOXL2, FOXO1, FOXO3, FOXO4, FOXP1, FSTL3, FUBP1, FUS, GAS7, GATA1, GATA2, GATA3, GMPS, GNA11, GNAQ, GNAS, GOLGA5, GOPC, GPC3, GPHN, GRIN2A, H3-3A, H3-3B, H3C2, H4C9, HERPUD1, HEY1, HIF1A, HIP1, HLA-A, HLF, HMGA1, HMGA2, HNF1A, HNRNPA2B1, HOOK3, HOXA11, HOXA13, HOXA9, HOXC11, HOXC13, HOXD11, HOXD13, HRAS, HSP90AA1, HSP90AB1, IDH1, IDH2, IKBKB, IKZF1, IL2, IL21R, IL6ST, IL7R, IRF4, ITK, JAK1, JAK2, JAK3, JAZF1, JUN, KAT6A, KAT6B, KCNJ5, KDM5A, KDM5C, KDM6A, KDR, KDSR, KEAP1, KIAA1549, KIF5B, KIT, KLF4, KLF6, KLK2, KMT2A, KMT2C, KMT2D, KNL1, KRAS, KTN1, LASP1, LCK, LCP1, LEF1, LHFPL6, LIFR, LMNA, LMO1, LMO2, LPP, LRIG3, LRP1B, LSM14A, LYL1, LZTR1, MAF, MAFB, MALT1, MAML2, MAP2K1, MAP2K2, MAP2K4, MAP3K1, MAP3K13, MAPK1, MAX, MDM2, MDM4, MECOM, MED12, MEN1, MET, MITF, MLF1, MLH1, MLLT1, MLLT10, MLLT11, MLLT3, MLLT6, MN1, MNX1, MPL, MRTFA, MSH2, MSH6, MSI2, MSN, MTCP1, MTOR, MUC1, MUTYH, MYB, MYC, MYCL, MYCN, MYD88, MYH11, MYH9, MYO5A, MYOD1, NAB2, NACA, NBN, NCKIPSD, NCOA1, NCOA2, NCOA4, NCOR1, NCOR2, NDRG1, NF1, NF2, NFATC2, NFE2L2, NFIB, NFKB2, NFKBIE, NIN, NKX2-1, NONO, NOTCH1, NOTCH2, NPM1, NR4A3, NRAS, NRG1, NSD1, NSD2, NSD3, NT5C2, NTRK1, NTRK3, NUMA1, NUP214, NUP98, NUTM1, NUTM2A, NUTM2B, OLIG2, OMD, P2RY8, PAFAH1B2, PALB2, PATZ1, PAX3, PAX5, PAX7, PAX8, PBRM1, PBX1, PCM1, PCSK7, PDCD1LG2, PDE4DIP, PDGFB, PDGFRA, PDGFRB, PER1, PHF6, PHOX2B, PICALM, PIERCE2, PIK3CA, PIK3R1, PIM1, PLAG1, PLCG1, PML, PMS1, PMS2, POLE, POT1, POU2AF1, POU5F1, PPARG, PPFIBP1, PPM1D, PPP2R1A, PPP6C, PRCC, PRDM1, PRDM16, PREX2, PRF1, PRKACA, PRKAR1A, PRRX1, PSIP1, PTCH1, PTEN, PTK6, PTPN11, PTPN13, PTPRB, PTPRC, PTPRK, PTPRT, PWWP2A, QKI, RABEP1, RAC1, RAD21, RAD51B, RAF1, RALGDS, RANBP17, RANBP2, RAP1GDS1, RARA, RB1, RBM10, RBM15, RECQL4, REL, RET, RHOA, RHOH, RMI2, RNF213, RNF217, RNF43, ROS1, RPL10, RPL22, RPL5, RPN1, RSPO2, RSPO3, RUNX1, RUNX1T1, SALL4, SBDS, SDC4, SDHA, SDHAF2, SDHB, SDHC, SDHD, SEPTIN5, SEPTIN6, SEPTIN9, SET, SETBP1, SETD2, SF3B1, SFPQ, SFRP4, SH2B3, SH3GL1, SHTN1, SLC34A2, SLC45A3, SMAD2, SMAD3, SMAD4, SMARCA4, SMARCB1, SMARCD1, SMARCE1, SMO, SND1, SNX29, SOCS1, SOX2, SPECC1, SPEN, SPOP, SRC, SRGAP3, SRSF2, SRSF3, SS18, SS18L1, SSX1, SSX2, SSX4, STAG2, STAT3, STAT5B, STAT6, STIL, STK11, STRN, SUFU, SUZ12, SYK, TAF15, TAL1, TAL2, TBL1XR1, TBX3, TCEA1, TCF12, TCF3, TCF7L2, TCL1A, TENT5C, TERT, TET1, TET2, TFE3, TFEB, TFG, TFPT, TFRC, TGFBR2, THRAP3, TLX1, TLX3, TMEM127, TMPRSS2, TNFAIP3, TNFRSF14, TNFRSF17, TOP1, TP53, TP63, TPM3, TPM4, TPR, TRAF7, TRIM24, TRIM27, TRIM33, TRIP11, TRRAP, TSC1, TSC2, TSHR, TTL, U2AF1, UBR5, USP6, USP8, VHL, VTI1A, WAS, WDCP, WIF1, WRN, WT1, WWTR1, XPA, XPC, XPO1, YWHAE, ZBTB16, ZCCHC8, ZFHX3, ZMYM2, ZNF331, ZNF384, ZNF521, ZRSR2

Column: 41586_2020_1965_MOESM4_ESM.xlsx-Table_7_List_of_cancer_genes-757_genes_union_of_603_CGC_genes_and_369_genes_identified_in_cancer_exome_studies_Lawrence_et_al_2014_Martincorena_et_al_2017
Caption: of patients across PCAWG with mutations at a particular genomic hotspot (chromosome:position). The top 2**5**  This file contains Supplementary Tables 1-20
Genes (756): ABI1, ABL1, ABL2, ACKR3, ACO1, ACSL3, ACSL6, ACVR1, ACVR1B, ACVR2A, ACVR2B, ADNP, AFDN, AFF1, AFF3, AFF4, AJUBA, AKAP9, AKT1, AKT2, ALB, ALDH2, ALK, ALPK2, AMER1, APC, APOBEC3B, APOL2, AR, ARHGAP26, ARHGAP35, ARHGAP5, ARHGEF12, ARID1A, ARID1B, ARID2, ARID5B, ARNT, ASPSCR1, ASXL1, ATF1, ATIC, ATM, ATP1A1, ATP1B1, ATP2B3, ATR, ATRX, AXIN1, AXIN2, AZGP1, B2M, BAP1, BCL10, BCL11A, BCL11B, BCL2, BCL3, BCL6, BCL7A, BCL9, BCL9L, BCLAF1, BCOR, BCORL1, BCR, BHMT2, BIRC3, BLM, BMPR1A, BMPR2, BRAF, BRCA1, BRCA2, BRD3, BRD4, BRD7, BRIP1, BTG1, BTK, BUB1B, C3orf70, CACNA1D, CALR, CAMTA1, CANT1, CARD11, CARS1, CASP8, CBFA2T3, CBFB, CBL, CBLB, CBLC, CCDC120, CCDC6, CCNB1IP1, CCND1, CCND2, CCND3, CCNE1, CD1D, CD274, CD58, CD70, CD74, CD79A, CD79B, CDC27, CDC73, CDH1, CDH10, CDH11, CDK12, CDK4, CDK6, CDKN1A, CDKN1B, CDKN2A, CDKN2C, CDX2, CEBPA, CEP43, CEP89, CHCHD7, CHD4, CHD8, CHEK2, CHIC2, CIB3, CIC, CIITA, CIMIP2A, CLIP1, CLP1, CLTC, CLTCL1, CMTR2, CNBD1, CNBP, CNOT3, CNTRL, COL1A1, COL2A1, COL5A1, COL5A3, COX6C, CREB1, CREB3L1, CREB3L2, CREBBP, CRLF2, CRTC1, CRTC3, CSDE1, CSF1R, CSF3R, CTCF, CTNNA1, CTNNB1, CUL3, CUL4B, CUX1, CXCR4, CYLD, DAXX, DCTN1, DDB2, DDIT3, DDR2, DDX10, DDX3X, DDX5, DDX6, DEK, DIAPH1, DICER1, DIS3, DNAJB1, DNM2, DNMT3A, DROSHA, EBF1, ECT2L, EEF1A1, EGFR, EIF1AX, EIF2S2, EIF3E, EIF4A2, ELF3, ELF4, ELK4, ELL, ELN, ELOC, EML4, EP300, EPAS1, EPHA2, EPS15, EPS8, ERBB2, ERBB3, ERBB4, ERC1, ERCC2, ERCC3, ERCC4, ERCC5, ERG, ESR1, ETNK1, ETV1, ETV4, ETV5, ETV6, EWSR1, EXT1, EXT2, EZH2, EZR, FAM131B, FANCA, FANCC, FANCD2, FANCE, FANCF, FANCG, FAS, FAT1, FAT4, FBXO11, FBXW7, FCGR2B, FCRL4, FES, FEV, FGFR1, FGFR2, FGFR3, FGFR4, FH, FHIT, FIP1L1, FLCN, FLG, FLI1, FLT3, FLT4, FNBP1, FOSL2, FOXA1, FOXA2, FOXL2, FOXO1, FOXO3, FOXO4, FOXP1, FOXQ1, FRMD7, FSTL3, FUBP1, FUS, GAGE12J, GAS7, GATA1, GATA2, GATA3, GMPS, GNA11, GNA13, GNAQ, GNAS, GNB1, GNPTAB, GOLGA5, GOPC, GPC3, GPHN, GPS2, GRIN2A, GTF2I, GUSB, H1-2, H1-4, H2BC5, H3-3A, H3-3B, H3C2, H4C5, H4C9, HERPUD1, HEY1, HIF1A, HIP1, HLA-A, HLA-B, HLA-C, HLF, HMGA1, HMGA2, HNF1A, HNRNPA2B1, HOOK3, HOXA11, HOXA13, HOXA9, HOXB3, HOXC11, HOXC13, HOXD11, HOXD13, HRAS, HSP90AA1, HSP90AB1, IDH1, IDH2, IKBKB, IKZF1, IL2, IL21R, IL6ST, IL7R, ING1, INTS12, IPO7, IRF4, ITGB7, ITK, ITPKB, JAK1, JAK2, JAK3, JAZF1, JUN, KANSL1, KAT6A, KAT6B, KCNJ5, KDM5A, KDM5C, KDM6A, KDR, KDSR, KEAP1, KEL, KIAA1549, KIF5B, KIT, KLF4, KLF5, KLF6, KLHL8, KLK2, KMT2A, KMT2B, KMT2C, KMT2D, KNL1, KRAS, KRT5, KTN1, LASP1, LATS2, LCK, LCP1, LCTL, LEF1, LHFPL6, LIFR, LMNA, LMO1, LMO2, LPP, LRIG3, LRP1B, LSM14A, LYL1, LZTR1, MAF, MAFB, MALT1, MAML2, MAP2K1, MAP2K2, MAP2K4, MAP2K7, MAP3K1, MAP3K13, MAPK1, MAX, MDM2, MDM4, MECOM, MED12, MED23, MEN1, MET, MGA, MITF, MLF1, MLH1, MLLT1, MLLT10, MLLT11, MLLT3, MLLT6, MN1, MNX1, MPL, MPO, MRTFA, MSH2, MSH6, MSI2, MSN, MTCP1, MTOR, MUC1, MUC17, MUC6, MUTYH, MXRA5, MYB, MYC, MYCL, MYCN, MYD88, MYH11, MYH9, MYO5A, MYOCD, MYOD1, NAB2, NACA, NBN, NBPF1, NCKIPSD, NCOA1, NCOA2, NCOA4, NCOR1, NCOR2, NDRG1, NF1, NF2, NFATC2, NFE2L2, NFIB, NFKB2, NFKBIE, NIN, NIPBL, NKX2-1, NONO, NOTCH1, NOTCH2, NPM1, NR4A3, NRAS, NRG1, NSD1, NSD2, NSD3, NT5C2, NTN4, NTRK1, NTRK3, NUMA1, NUP210L, NUP214, NUP98, NUTM1, NUTM2A, NUTM2B, OLIG2, OMA1, OMD, OR4A16, OR4N2, OR52N1, OTUD7A, P2RY8, PAFAH1B2, PALB2, PATZ1, PAX3, PAX5, PAX7, PAX8, PBRM1, PBX1, PCBP1, PCM1, PCSK7, PDAP1, PDCD1LG2, PDE4DIP, PDGFB, PDGFRA, PDGFRB, PDSS2, PDYN, PER1, PHF6, PHOX2B, PICALM, PIERCE2, PIK3CA, PIK3R1, PIM1, PLAG1, PLCG1, PML, PMS1, PMS2, POLE, POT1, POU2AF1, POU2F2, POU5F1, PPARG, PPFIBP1, PPM1D, PPP2R1A, PPP6C, PRCC, PRDM1, PRDM16, PREX2, PRF1, PRKACA, PRKAR1A, PRRX1, PSG4, PSIP1, PTCH1, PTEN, PTK6, PTPN11, PTPN13, PTPRB, PTPRC, PTPRK, PTPRT, PWWP2A, QKI, RABEP1, RAC1, RACGAP1, RAD21, RAD51B, RAF1, RALGDS, RANBP17, RANBP2, RAP1GDS1, RARA, RASA1, RB1, RBM10, RBM15, RECQL4, REL, RET, RHEB, RHOA, RHOB, RHOH, RIT1, RMI2, RNF213, RNF217, RNF43, ROS1, RPL10, RPL22, RPL5, RPN1, RPS15, RPS2, RPS6KA3, RREB1, RSPO2, RSPO3, RUNX1, RUNX1T1, RXRA, SALL4, SBDS, SDC4, SDHA, SDHAF2, SDHB, SDHC, SDHD, SELP, SEPTIN5, SEPTIN6, SEPTIN9, SET, SETBP1, SETD2, SF3B1, SFPQ, SFRP4, SGK1, SH2B3, SH3GL1, SHTN1, SLC1A3, SLC26A3, SLC34A2, SLC44A3, SLC45A3, SLC4A5, SMAD2, SMAD3, SMAD4, SMARCA4, SMARCB1, SMARCD1, SMARCE1, SMC1A, SMC3, SMO, SMTNL2, SND1, SNX25, SNX29, SOCS1, SOX17, SOX2, SOX9, SPECC1, SPEN, SPOP, SPTAN1, SRC, SRGAP3, SRSF2, SRSF3, SS18, SS18L1, SSX1, SSX2, SSX4, STAG2, STAT3, STAT5B, STAT6, STIL, STK11, STRN, STX2, SUFU, SUZ12, SYK, TAF15, TAL1, TAL2, TBC1D12, TBL1XR1, TBX3, TCEA1, TCF12, TCF3, TCF7L2, TCL1A, TCP11L2, TDRD10, TENT4B, TENT5C, TERT, TET1, TET2, TFE3, TFEB, TFG, TFPT, TFRC, TG, TGFBR2, TGIF1, THRAP3, TIMM17A, TLX1, TLX3, TMEM127, TMPRSS2, TNF, TNFAIP3, TNFRSF14, TNFRSF17, TOP1, TOP2A, TP53, TP63, TPM3, TPM4, TPR, TRAF3, TRAF7, TRIM23, TRIM24, TRIM27, TRIM33, TRIP11, TRRAP, TSC1, TSC2, TSHR, TTL, TTLL9, TYRO3, U2AF1, UBR5, UPF3A, USP6, USP8, VCF1, VHL, VTI1A, WAS, WASF3, WDCP, WHR1, WIF1, WRN, WT1, WWTR1, XIRP2, XPA, XPC, XPO1, YWHAE, ZBTB16, ZBTB20, ZBTB7B, ZCCHC8, ZFHX3, ZFP36L1, ZFP36L2, ZFX, ZMYM2, ZMYM3, ZNF331, ZNF384, ZNF471, ZNF521, ZNF620, ZNF750, ZNF800, ZNRF3, ZRSR2

Column: 41586_2020_1965_MOESM4_ESM.xlsx-Table_9_Significant_genomic_wi-Overlapping_genes_comments
Caption: of patients across PCAWG with mutations at a particular genomic hotspot (chromosome:position). The top 2**5**  This file contains Supplementary Tables 1-20
Genes (26): ABHD5, ABI3BP, ALB, APC, ARID1A, ATRX, CDKN2A, CTNNB1, CYP3A5, DDX3X, EGFR, FGA, FGG, GATA3, IDH1, IGFBP1, KRAS, PBRM1, PIK3CA, SMAD4, SPRN, TERT, TF, TP53, XBP1, ZFP36L2

Column: 41586_2020_1965_MOESM4_ESM.xlsx-Table_10_Expression_correlation-Gene
Caption: of patients across PCAWG with mutations at a particular genomic hotspot (chromosome:position). The top 2**5**  This file contains Supplementary Tables 1-20
Genes (11): DTL, GALNTL5, HES1, IFI44L, MTG2, POLR3E, PTDSS1, RNF34, TERT, TOB1, ZSWIM6

Column: 41586_2020_1965_MOESM4_ESM.xlsx-Table_14_Significant_recurrrent-plot_name
Caption: of patients across PCAWG with mutations at a particular genomic hotspot (chromosome:position). The top 2**5**  This file contains Supplementary Tables 1-20
Genes (39): BCL2, CCSER1, CDK4, CDKN2A, EGFR, ELK4, ERBB2, ERG, FGFR1, GATA6, GMDS, IGH, IMMP2L, KAT6A, KIAA1549, KLF5, LRMDA, LRP1B, LSAMP, MACROD2, MDM2, MYC, PDE4D, POLD3, PTEN, PTPRD, RABGAP1L, RB1, RBFOX1, RUNX1, SMAD4, STS, TENM4, TERT, THADA, TMPRSS2, TP53, UCK2, ZC3H15

Column: 41586_2020_1965_MOESM4_ESM.xlsx-Table_15_Significant_recurrent-gene_i
Caption: of patients across PCAWG with mutations at a particular genomic hotspot (chromosome:position). The top 2**5**  This file contains Supplementary Tables 1-20
Genes (74): ADAM10, ADK, AGBL1, ANKS1A, B4GALNT3, BASP1, CCKAR, CFAP210, CHAT, CTBP2, DOK5, ELP4, ERCC5, ERG, EWSR1, FKBP2, FUT9, GRIA4, HTR3A, IGH, ITGA8, KCNJ6, KIAA1217, KIAA1549, KL, KRT20, KRT82, LCP1, LPGAT1, MDM2, MYH11, MYO1A, NDUFC2, NEDD4L, OTUD3, PAPPA2, PCDH9, PDE3A, PML, POU4F1, PPIE, PPP4R1, QKI, RALGPS2, RCN1, RERE, RET, RFC3, RGR, RGS7, RNF130, RNF144A, RPL7A, RPS12, RUNX1, SDCCAG8, SERPINC1, SIGLEC1, SLC25A28, SLC45A3, SLC7A1, SORCS2, SRCIN1, TBCD, TERT, THADA, TMPRSS2, TMTC3, TRIM8, UBA6, VCAM1, YWHAQ, ZNF24, ZYG11B

Column: 41586_2020_1965_MOESM4_ESM.xlsx-Table_15_Significant_recurrent-gene_j
Caption: of patients across PCAWG with mutations at a particular genomic hotspot (chromosome:position). The top 2**5**  This file contains Supplementary Tables 1-20
Genes (70): ACTR3, ANKRD46, ARL4A, ASPH, ATP2B2, ATP5F1E, ATP5MC3, BASP1, BCL2, BCL6, BEND2, BLTP3B, BRAF, C9orf57, CABIN1, CBFB, CCBE1, CCDC6, CDH4, CENPC, COQ7, DDX4, DHX16, DOCK8, EFEMP1, EGFR, ERG, ETV1, GRIA3, GRM7, IGF2BP3, IL7, ITFG1, IYD, KCNH8, KCTD15, MCF2L2, MGST2, MRPL33, MTHFD1L, MYC, NDC80, NEDD4L, NFS1, NTRK2, OR13C8, PLXNA4, POLH, PTPRR, RARA, RASSF10, ROBO2, ROS1, RUNX1T1, RUVBL1, SHOC2, SKIL, SLC16A7, SLC35F4, TEK, TERT, TIMM13, TM9SF2, TMEM135, TMPRSS2, TRNT1, TXLNG, ULK1, UTRN, VWC2

Column: 41586_2020_1965_MOESM4_ESM.xlsx-Table_16_SCNAs_and_SNVs_by_tiss-SCNAs
Caption: of patients across PCAWG with mutations at a particular genomic hotspot (chromosome:position). The top 2**5**  This file contains Supplementary Tables 1-20
Genes (9): CCND1, CDKN2A, EGFR, MYC, PDE4D, PTEN, RB1, STK11, WWOX

Column: 41586_2020_1965_MOESM4_ESM.xlsx-Table_16_SCNAs_and_SNVs_by_tiss-SNVs
Caption: of patients across PCAWG with mutations at a particular genomic hotspot (chromosome:position). The top 2**5**  This file contains Supplementary Tables 1-20
Genes (10): APC, CDKN2A, CTNNB1, KRAS, PBRM1, PIK3CA, PTEN, SMAD4, TP53, VHL
